Source: Rummagene, which extracts columns of genes from supplementary tables. Genes are given as human symbols even where the study used another organism, and not in the table's order.

Genes (6): FAM50A, G6PD, IRAK1, MECP2, RPL10, TKTL1
Column: elife-15085-supp2.xlsx-Supplementary_file_2A-gene_symbol
Caption: to the G6PD locus, evidence of a functional role and feasibility of assay design (**Supplementary files 2A,B**)  (A) SNP selection across G6PD region for genotyping. (B) SpectroDESIGNER assay design file for 135 G6PD locus SNPs in four multiplexes. (C) SpectroDESIGNER assay design file for 107 G6PD locus SNPs in four multiplexes. (D) SpectroDESIGNER assay design file for 68 G6PD locus SNPs in three multiplexes.DOI: http://dx.doi.org/10.7554/eLife.15085.020

Genes (7): FAM50A, G6PD, IKBKG, IRAK1, MECP2, RPL10, TKTL1
Column: elife-15085-supp1.docx-2-Gene
Caption: this analysis included 11,871 cases of severe malaria and 16,889 population controls. (Table 1, **Supplementary files 1A,B**)  (A) Summary of study designs of contributing partner studies to MalariaGEN Consortial Project 1 (CP1). (B) Genotyped sample distribution. (C) Summary of 65 SNPs selected for analysis and successfully genotyped. (D) G6PD+202 female association test results. (E) G6PD+202 male association test results. (F) G6PD+202 all individuals association test results. (G) G6PD-deficiency score female categorical model female association test results. (H) G6PD-deficiency score categorical model male association test results. (I) G6PD-deficiency score categorical model all individuals association test results. (J) G6PD-deficiency score additive model association test results.DOI: http://dx.doi.org/10.7554/eLife.15085.019

Genes (5): FAM50A, G6PD, IRAK1, MECP2, TKTL1
Column: elife-15085-fig1-data1.xlsx-5_Figure_1-source_data_1-Unadju-Gene; elife-15085-fig1-data2.xlsx-5_Figure_1-source_data_2-Adjust-Gene
Caption: with a P value <1×10−3, as indicated by the horizontal dashed grey line. See **Figure 1—source data 1**  Single SNP association test results.DOI: http://dx.doi.org/10.7554/eLife.15085.006

Paper: PMC5222559
